Paper: PMC8130943
Source: Rummagene, which extracts columns of genes from supplementary tables. Genes are given as human symbols even where the study used another organism, and not in the table's order.

Column: pcbi.1008962.s004.xlsx-Contents_of_S4_file-POU5F1
Caption: **S4 File**  The functional genes that are involved in human embryonic differentiation.(XLSX)  Click here for additional data file
Genes (19): BMP4, BMPER, CALR, CDH1, GATA6, ID2, ID3, LIN28A, MSX1, NANOG, NOG, PARP1, PLAU, SNAI2, SOX2, SOX7, SRC, TBX3, VCL

Column: pcbi.1008962.s002.xlsx-Contents_of_S2_file-CBR1
Caption: (**S2 File**)  The interactions between combinatorial drugs and targets from multiple datasets.(XLSX)  Click here for additional data file
Genes (128): ABCB1, ABCC1, ABCC2, ABCG2, ABL1, AKT1, AKT2, AKT3, APOC1, ATF5, ATM, ATP7A, ATR, BCKDK, BCL2, BIRC5, BRAF, BRCA1, BRCA2, C1S, CA2, CA5A, CACNA2D2, CALM1, CAMK2G, CASP3, CASP9, CBR1, CDK9, CMPK1, CNR1, CRBN, CSF1R, CXCL8, CXCR4, CYP19A1, CYP1A2, CYP1B1, CYP2B6, CYP2C19, CYP2C8, CYP2C9, CYP2D6, CYP3A4, CYP3A5, DAPK1, DSCAM, EGF, EGFR, ERBB2, ERBB3, ERCC1, ESR1, ESR2, FCGR1A, FLT1, FLT3, GALNT14, GGCX, GSK3B, HCK, HDAC9, HTRA1, IGFBP3, IL2RB, IL2RG, IL4, KDR, KIT, KRAS, MAP2, MAP4, MAPK10, MAPK11, MAPK12, MAPK8, MAPT, MET, MTOR, NAT2, NFATC1, NFKB1, NR1I2, NTRK1, ORM1, PARP1, PARP2, PDE3A, PDE6C, PDGFRA, PDGFRB, PGR, PIK3CA, PLCB1, POLR1G, PPARA, PRKCA, PRKCD, PRKCE, PRKCZ, PSMB10, PSMB4, PSMD9, PTEN, PTGS1, PTGS2, RARA, RET, RPL13, RRM1, RRM2, RRM2B, SEMA3C, SLC29A1, SLCO1B3, SOD2, TDP1, TNFRSF10B, TOP1, TOP2A, TOP2B, TP53, TUBB1, TYMS, UGT1A9, WRAP53, XRCC1, XRCC4
